Paper: PMC10033400
Source: Rummagene, which extracts columns of genes from supplementary tables. Genes are given as human symbols even where the study used another organism, and not in the table's order.

Column: 41390_2022_2313_MOESM1_ESM.docx-4-Pharmacogene; 41390_2022_2313_MOESM1_ESM.docx-6-Pharmacogene
Caption: medications, and select other compounds were a priori excluded from medication counts (Supplementary Table **S1**)  Supplementary File
Genes (16): CACNA1S, CFTR, CYP2B6, CYP2C19, CYP2C9, CYP2D6, CYP3A5, DPYD, G6PD, NAT2, NUDT15, RYR1, SLCO1B1, TPMT, UGT1A1, VKORC1
